Paper: PMC11730948
Source: Rummagene, which extracts columns of genes from supplementary tables. Genes are given as human symbols even where the study used another organism, and not in the table's order.

Column: iovs-66-1-23.nxml-Table-Gene_Name
Genes (6): SLC7A11, DDIT3, ACSL4, GPX4, GAPDH, EFS

Column: iovs-66-1-23_s002.xlsx-Sheet1-Table_S1_Genes_enriched_in_cell_death_pathway_SM-injured_vs_Naïve
Genes (207): NFATC4, EGR3, APBB1, HCK, TCIM, ITGA4, BRCA2, DNASE1L3, THAP11, PTPRC, NET1, FBXO10, NAA38, DLX1, EBF4, CLEC7A, SPEF1, CCL21, IMPACT, ASIC2, PRLR, GPR75, GADD45G, CD274, DEPTOR, HCLS1, DKK1, BRCA1, AIFM3, CSF1R, TNFAIP3, EMILIN2, EIF2AK2, ELL3, CSF1, STPG1, S100A9, PLCG2, PLAC8, BRINP1, WNT10B, LRRK2, SPG11, CXCL10, DNAJC3, SYK, NGF, ZBTB16, FASLG, NOX1, PSEN1, LGALS2, PTPMT1, IDO1, BARHL1, ARAF, PDCD5, CASP1, LEF1, GPR37, IL7R, NTF4, CD28, BCL2L11, BCL2L14, APIP, CORO1A, STYXL1, CIDEA, SERPINB13, GDNF, ECSCR, MTFP1, CRYAA, BID, ANKRD1, SERPINE1, CXCR2, SRGN, INPP5D, HMOX1, ZFAND6, PLA2R1, MST1, BIRC6, HRK, NCK1, BCL2L12, CD27, TFRC, BACE1, RBM10, MNT, MAL, SELENOK, TIPE2, TAOK1, IER3, PIK3CG, FYN, XAF1, MMP9, CACNA1A, HS1BP3, PDE3A, EYA1, BDKRB2, RIPK1, RARB, FLT4, SMAD5, ACVR1C, HEBP2, TNFSF12, POLB, PYCR1, TIMM50, DAPK2, BMPR1B, WNT1, TMEM102, CCN1, FAIM, INHBA, CDH5, LRP8, TRIM39, HDAC1, SIX1, NOD2, PIP5KL1, EMP3, ATP2A1, FANK1, BCL6, SNCA, PTPRZ1, CD74, TNFRSF21, VEGFA, INCA1, GATA1, SKIL, CD36, TNIP2, PRKCQ, SYNGAP1, TP53BP2, CIDEB, FAS, NCKAP1L, PLK1, IL1A, TNF, SHC4, PLK3, LGALS1, STAT5B, ANGPTL4, RNF183, S100A8, PKHD1, LCK, RIPK2, ANKLE2, SLC46A2, MLLT11, RAD18, ADIPOQ, RAPSN, HYPK, BMP2, PTH, SNX6, ACER2, ACTC1, SNCAIP, CASP3, IL1B, HSH2D, CTLA4, HIPK1, FAP, KLF11, IFT57, NF1, FXN, SOX9, ZC3H8, IL27RA, ALDH1A2, ARG2, PTRH2, IKZF3, HGF, PRF1, PAK5, CCL19, CAPN3, RASSF2, PIP, SCG2, WNT5A, CLEC5A, BIRC7, GCLC, ZNF622
